Paper: PMC5637314 (part 1 of 2)
Gene lists read by software from the paper's tables and supplementary files (Rummagene). Names were converted to human gene symbols, whatever the organism studied; row order is not kept.

Column: mmc9.xlsx-H3_3G34RV_vs_WT-Table_S8_related_to_Figure_8_Integrated_analysis_of_H3_IDH1_wild-type_pHGG_DIPG
Caption: calculated by the log rank test (n = 150). See also Figure S8 and **Table S8**  Table S8. Integrated Analysis of H3/IDH1 Wild-Type pHGG/DIPG, Related to Figure 8
Genes (214): KLRC3, BIN1, KIAA1671, CDKN1A, TLE2, UGT8, THBS2, SCN2A, DLL1, TSPAN11, MMP16, RNF135, PPP2R2B, MGAT4A, RPL39L, GPR19, FGFBP2, ENPP2, PLN, COL6A2, HSPB8, COL11A1, CHIC2, COCH, SOX1, SNCAIP, ZDHHC2, EMP1, ELMOD1, DNAJC6, BAALC, EMX2, INSM1, KCNH2, JAG1, RAB33A, DNM3, COL13A1, COL9A3, AHR, MLH3, CSGALNACT1, ME1, C3, SOCS2, TOX3, EFS, ALCAM, TRIP4, PRDM16, PRRX1, SCG5, TIAM2, TIMP4, NTRK2, GABRB3, NPNT, PDZRN4, KIF21A, UNC80, RAMP1, PGM5, PPL, FRMD5, CPT1A, LIPG, SERPINA3, PDE1A, SUSD5, CA10, SERPINI1, FOXG1, CSRP1, NPY, SERPINE2, RASGRP1, HSPA2, NT5E, NTRK3, KCND2, BAMBI, AEBP1, BHLHE41, ARL4C, EPB41L3, HS3ST1, PLAAT1, PCSK2, OLIG1, MATN2, TOP2A, HOMER3, MEGF11, RORB, TMTC2, BCL11A, DACH1, ARAP2, EPHA4, ID3, SHC3, NPTX2, ARL4D, S100A10, KHDRBS3, GNAL, B3GNT7, CHGB, KCNB1, SNAP25, BEX2, FABP5, LINGO1, RIMS2, LY6H, ABHD14A, BCAT1, SGSM1, INPP4B, ACSL6, CDK6, ZFHX4, KLRC1, NEFM, CD200, TM4SF1, PLK2, SUSD4, ELAVL4, HES5, TNFRSF10B, IRX1, ROBO2, CCNB3, DAPK1, DOK5, CTHRC1, APOD, KLHDC8A, PDGFRA, GCA, LYPD1, CNR1, PDGFD, CLDN11, PCDH9, DHRS2, CADM2, NEDD4L, CAMK2B, TGFA, CCND1, CRB1, DOCK10, MXRA5, FGF14, ERBB3, SERPING1, KCNQ2, PCOLCE2, DCX, CDCA7L, PAX6, ST6GAL1, ENC1, RGS20, MGP, ANXA2, PEG3, SLIT1, MEIS2, DLX2, HEY2, ID1, C1QL1, COL15A1, FBXL16, RBP1, VCAM1, ADM, VGF, S100B, PCDH17, SNX10, CMBL, TFPI2, KCNMA1, DOCK3, P2RX7, BCL11B, CTH, LUM, POU4F1, IGF2, DLX6, LHFPL3, SCG3, ST8SIA1, ANGPTL1, POSTN, CXCR4, NFASC, OLIG2, MYT1, PRIMA1, RBMS1, DGKG, SPATA18, IRX2, CCND2, DNER, ANXA1, NIPAL3, CXADR

Column: mmc9.xlsx-H3_3G34RV_vs_WT-Unnamed_1
Caption: calculated by the log rank test (n = 150). See also Figure S8 and **Table S8**  Table S8. Integrated Analysis of H3/IDH1 Wild-Type pHGG/DIPG, Related to Figure 8
Genes (212): GPR19, DNER, PEG3, INSM1, CTH, RPL39L, TNFRSF10B, NEFM, RNF135, ACSL6, CCNB3, THBS2, DLX2, COL13A1, SNX10, SCN2A, UGT8, ARL4C, DGKG, TOP2A, CD200, NEDD4L, LYPD1, SGSM1, PLK2, NFASC, PPL, ST6GAL1, POU4F1, ABHD14A, OLIG1, HSPA2, SOX1, EMP1, LHFPL3, PRRX1, COL6A2, SERPINI1, GABRB3, DOCK10, HS3ST1, PDGFD, PDE1A, UNC80, TFPI2, MYT1, DOCK3, SUSD5, CMBL, SLIT1, MEGF11, HSPB8, ID3, KCNB1, MATN2, SERPINA3, KLHDC8A, CPT1A, CXADR, PCDH17, PCSK2, CRB1, MMP16, CHIC2, CNR1, HES5, FABP5, KIF21A, SNCAIP, PCDH9, COL9A3, CA10, ERBB3, COL11A1, ANGPTL1, FRMD5, ST8SIA1, BIN1, CXCR4, TGFA, CDK6, NPNT, KCNQ2, CHGB, C3, ROBO2, EFS, BHLHE41, NPY, AEBP1, BCL11A, GCA, MGP, SERPINE2, TRIP4, CADM2, ELMOD1, EPHA4, CSRP1, IRX2, VGF, KCNMA1, FBXL16, ADM, BAMBI, DHRS2, ARL4D, TMTC2, PRIMA1, TLE2, LY6H, VCAM1, SNAP25, EPB41L3, ARAP2, BCL11B, BEX2, ZDHHC2, RIMS2, TOX3, OLIG2, ANXA2, SERPING1, INPP4B, CLDN11, NT5E, KHDRBS3, DAPK1, BCAT1, B3GNT7, MGAT4A, LIPG, RAB33A, NTRK2, DCX, NIPAL3, FGF14, DLX6, SHC3, CDKN1A, ZFHX4, PRDM16, BAALC, S100A10, DNM3, APOD, SOCS2, P2RX7, TSPAN11, PGM5, DOK5, DLL1, KLRC1, ID1, PLAAT1, FGFBP2, POSTN, AHR, DNAJC6, IRX1, TIAM2, KCNH2, KIAA1671, PPP2R2B, ME1, NTRK3, ALCAM, COL15A1, MEIS2, PLN, RORB, ENC1, KLRC3, CCND2, CSGALNACT1, CCND1, S100B, CDCA7L, RBMS1, PDZRN4, PAX6, PDGFRA, C1QL1, KCND2, RBP1, COCH, CAMK2B, CTHRC1, LUM, FOXG1, NPTX2, SCG5, SUSD4, LINGO1, EMX2, GNAL, IGF2, TIMP4, SCG3, HOMER3, RAMP1, ENPP2, MXRA5, RASGRP1, RGS20, HEY2, TM4SF1, MLH3, SPATA18, PCOLCE2, ELAVL4, ANXA1

Column: mmc9.xlsx-H3_3K27M_vs_WT-Table_S8_related_to_Figure_8_Integrated_analysis_of_H3_IDH1_wild-type_pHGG_DIPG; mmc9.xlsx-H3_3K27M_vs_WT-Unnamed_1
Caption: calculated by the log rank test (n = 150). See also Figure S8 and **Table S8**  Table S8. Integrated Analysis of H3/IDH1 Wild-Type pHGG/DIPG, Related to Figure 8
Genes (189): LPAR1, CHCHD7, PLAG1, ZFPM2, MEGF11, RORB, TMSB15A, CCL2, MNX1, IRX2, SUSD5, LHX6, NCALD, MAB21L2, NMU, ISLR, CXCL5, EYA2, FGFR2, TMT1B, PRDM16, KLRC4, ARPP21, ELFN2, NMB, SFRP1, UGT8, RAB34, LHX2, HERC5, FOXD1, CA3, BCL11B, NTS, NTRK2, RGS20, EMX2, NNMT, DAAM2, CCNA1, NTSR2, CRYGD, BCAS1, GALR1, SYT6, CDK6, SH3GL2, RNF182, TMEFF2, MCF2, NR0B1, HOXA3, PDZRN4, ASTN2, GLIS1, STMN2, PDLIM4, EFNB3, PIPOX, NRN1, NPY, CXCL14, SOX3, VCAM1, DNM3, SYNPO2, PWWP3B, CRB1, LUZP2, LIN7A, SFRP2, SCN9A, HOXD8, DLX6, ENPP5, FGFR3, PPARG, COL11A1, FRZB, HGF, PERP, ENC1, SCN1A, IL33, BCHE, TKTL1, KCND2, HOXD10, HAS2, GALNT13, RGS9, AZGP1, CH25H, PHACTR3, PAX3, IRX1, RNF128, PENK, KCNJ16, TLE2, WNT5A, SOCS2, POPDC1, GNAL, DDIT4L, NKX3-2, TNFSF13B, KLHDC8A, NNAT, CADPS, NPNT, ANO5, TSPAN18, FABP5, SNCA, MET, NPTX2, C1QL1, CDH18, MBP, KCNB1, BMPR1B, RALGAPA2, TFPI, GPX8, MOG, UST, SIX1, LRAT, HSPB8, CA10, FOXG1, HOXA10, SCUBE2, SOX10, ZFHX4, AR, HS3ST1, GLIS3, CHI3L2, PFKFB2, INSM1, FGF13, COL15A1, SCG2, IL13RA2, ZIC1, THBS4, MICAL2, TRAM1L1, GFPT2, SPSB1, TBX2, TIMP4, SLITRK4, PRSS35, SMOC1, RARRES2, EDIL3, CXCL2, SSPN, KLRC3, GAD1, COL1A1, KLRC1, COL1A2, PLAAT1, LRFN5, CAVIN3, VAT1L, NPY5R, PMP2, SCARA3, DLX2, VIPR2, COL20A1, PBX3, AQP4, MAG, PPP1R1A, TCEA3, MXRA5, ANGPTL1, PROM1, LTF, BMPER, AGT, CLEC2B, CP

Column: mmc9.xlsx-H3_1K27M_vs_WT-Table_S8_related_to_Figure_8_Integrated_analysis_of_H3_IDH1_wild-type_pHGG_DIPG
Caption: calculated by the log rank test (n = 150). See also Figure S8 and **Table S8**  Table S8. Integrated Analysis of H3/IDH1 Wild-Type pHGG/DIPG, Related to Figure 8
Genes (367): IGFBP5, RNASE4, PAWR, HTR2A, ZCCHC12, EMILIN1, DACH1, CDC42, PLCD1, C1QL1, NXT2, SYNPO, RARB, SALL1, GRIP2, VAV3, PLAG1, PLSCR4, NPTX2, PLAT, KCNA2, HSPA4L, BAG3, SET, TXNIP, DGKZ, H2AC11, FLYWCH2, RSPO3, CHCHD7, CRB1, CDH18, BAG2, MAP7, NCDN, TOX, FOSL2, PSAT1, RAB34, GYG2, HS3ST3B1, DUSP6, PMP2, COMMD2, LPAR1, CH25H, FLRT3, NRN1, DAND5, IL6, TSPYL5, VCAM1, SCUBE2, BHLHE22, PRDM16, PPP1R3C, FOXD1, SFRP2, NPY5R, HOXB2, H4C11, ACHE, ASTN2, TCEA3, FBXO2, GFPT2, PNPLA4, HSPB8, LOX, CRIP1, RGMA, PAQR6, PGGHG, GNG7, DYRK3, TLE5, ERBB4, ZFHX4, SOX17, MEIS2, CKLF, NTRK2, KCNMB1, GLIPR2, NEBL, PCP4, PLAAT4, MED29, NDRG1, FAS, CRYGD, ARRDC4, PPP1R1A, NCAM2, MCF2, RARRES2, RNF19A, MLF1, TFPI, ELL2, NLGN3, RAB23, RRAD, PIP5K1B, RSPH1, PI16, NDP, HGF, IL33, LZTS1, CLEC2B, VCAN, DDIT4L, RRAGD, PGAM2, CD38, LHX6, GJA1, CPNE6, EGR1, LMOD1, FABP7, FADS2, TIPARP, ITM2C, GLIS1, GEM, SPRY1, CPS1, EMX2, RASGEF1A, DAAM2, NFIL3, FABP5, PIPOX, STC2, SPRY4, FGFR2, CRB2, VIPR2, IL18R1, CA3, H2BC5, PARP8, PBX3, SPSB1, ZMAT4, JAG1, COTL1, CALCRL, NTSR2, TRAF4, SCARA3, BMP7, FOXN4, NUPR1, CAMK2B, ADCY1, CA11, KLHL29, KCNMB2, LRAT, FBRSL1, RIPK2, GOT2, H4C8, ZIC1, GLRX, STK17A, H2AC6, THBS4, KLHL4, RGS6, RGS2, MCOLN2, RGS9, VEGFA, PPARG, COL23A1, ADCY2, VWC2, ELN, UST, KATNB1, CHST7, EN2, LRP4, IGFBPL1, TBX1, SHROOM3, TMCC3, SMAD9, PFKFB2, RHOJ, MAFB, TLE2, FIGN, CD109, ZIC4, ANG, YOD1, ICMT, BCAS1, MYLK, MYL9, HOXD8, IL17D, C1R, ACOT7, CD44, FGFR3, AEBP1, DPYSL5, H2BC9, BNIP3, PZP, ANGPTL4, GFAP, DNAAF11, NET1, ZFPM2, TNC, ID3, SORBS1, CA9, CXCR4, TMT1B, AHR, SULF2, DNAJB4, CXCL3, LDLR, B3GAT2, GLIS3, P4HA2, ADA2, COL13A1, CP, MAOB, LUZP2, LHX2, EPB41L3, PTGDS, ZDBF2, TBX2, COL27A1, DNM1, CLSTN2, IGFBP6, MSX1, NPY, ASPRV1, PRSS35, MICAL2, TREM1, DBNDD1, F2RL2, ANGPTL2, FOXG1, GLUD2, AQP4, DDR2, H1-2, DTNA, ETV5, HAS2, APLN, KCNN2, RASL12, NNMT, EXTL1, KCNN3, PHLDA2, PRPH, SPRY2, CHI3L2, RASL10A, ASAP3, HEY2, ALPL, CDK5R2, DLG3, S100A3, PRKAG2, EFNB2, STEAP1, SV2A, ARL4A, B3GALT4, DHRS3, WNT5A, DNAH7, ZDHHC2, SEZ6, CXCL2, SYNPO2, LIMK2, PRR5L, HK2, BMPR1B, CXCL14, PENK, PRRX1, CRYAB, PDE4D, ASNS, SYNJ2, S1PR1, MGST1, PNMA8A, ETV4, NMB, ADD3, IRX2, SH3BGR, BEX1, CDH4, ALDOC, GABRB1, ID2, SH3GL2, PLOD2, EGR2, LSAMP, MDFI, TEK, PDK1, CHST15, PAIP1, UCN, AR, SLITRK5, S100A10, OSGIN2, GUCY1A1, TOM1L1, RGS11, HMBOX1, TNFSF13B, COLEC12, CHST6, KLF8, PPIA, PWWP3B, DLX2, SOCS2, KCNF1, STEAP3, RNF182, TWIST1, ENPP5, CYB561D1, RFX4, GAD1, PDLIM4, DUSP18, NETO2, WWC1, EFEMP1, SSPN, CITED1, CADPS, NRG3, AMOTL2, ITPKB, TRIB2, COL15A1

Column: mmc9.xlsx-H3_1K27M_vs_WT-Unnamed_1
Caption: calculated by the log rank test (n = 150). See also Figure S8 and **Table S8**  Table S8. Integrated Analysis of H3/IDH1 Wild-Type pHGG/DIPG, Related to Figure 8
Genes (364): STEAP3, BHLHE22, DBNDD1, CA9, ADD3, CHST6, PPP1R1A, ENPP5, AHR, CALCRL, ADCY1, CXCL3, FIGN, DGKZ, NDP, RGS9, PI16, DLX2, GUCY1A1, IL33, PWWP3B, EGR1, RRAD, EN2, ALPL, ACHE, ZIC1, ZDBF2, SYNPO, S1PR1, PHLDA2, PPP1R3C, NMB, ANG, GJA1, RARB, SEZ6, PRDM16, CHI3L2, CLEC2B, NET1, THBS4, KCNMB1, NPY5R, B3GAT2, ZCCHC12, SET, RIPK2, GYG2, RGS2, GLRX, EMILIN1, TCEA3, PCP4, CRYGD, UCN, PAQR6, PGGHG, TFPI, LZTS1, YOD1, PENK, TLE5, OSGIN2, NXT2, ALDOC, MAFB, RHOJ, MLF1, ASAP3, FBXO2, GLIS1, NCAM2, DNAH7, MED29, HAS2, CHCHD7, AQP4, NDRG1, NETO2, CLSTN2, KCNN3, CITED1, HTR2A, H2BC5, SOX17, CKLF, LHX2, UST, CD44, TREM1, RGS11, TNC, ZIC4, CA11, ETV4, CD38, MDFI, MCOLN2, IGFBP6, VWC2, BEX1, ASTN2, C1R, RFX4, DHRS3, TRAF4, DNM1, HSPB8, TRIB2, GLIS3, GEM, RNF19A, FGFR2, MAOB, CDH18, TOM1L1, PDLIM4, LPAR1, FOXG1, EGR2, STEAP1, ELN, LOX, HS3ST3B1, ID2, SSPN, EPB41L3, DUSP6, MYL9, ITPKB, CPNE6, VAV3, SYNJ2, PSAT1, CDK5R2, TIPARP, VCAM1, RASL12, PZP, H2AC6, SALL1, BAG3, PRPH, DDR2, NPTX2, EXTL1, PIPOX, GAD1, COL15A1, PTGDS, IGFBPL1, CRIP1, H4C8, TMT1B, AR, RARRES2, KLHL4, NFIL3, NRG3, NTSR2, CADPS, KATNB1, RAB23, MGST1, IGFBP5, BCAS1, TLE2, FOSL2, C1QL1, HOXD8, DAAM2, LDLR, S100A3, CXCL14, CH25H, PIP5K1B, PLAG1, KCNMB2, H1-2, HSPA4L, LRP4, COL27A1, COLEC12, SPRY2, PRR5L, LUZP2, SOCS2, CYB561D1, PAWR, DLG3, ZMAT4, IL6, SPRY1, ELL2, CXCL2, FLYWCH2, LSAMP, STK17A, SCUBE2, SULF2, CDH4, SORBS1, IRX2, RNASE4, TWIST1, DAND5, RASGEF1A, PNMA8A, SH3BGR, PLAT, NPY, GRIP2, NLGN3, KLF8, HK2, DNAJB4, PAIP1, PLOD2, TBX2, TNFSF13B, VCAN, GNG7, PGAM2, ASPRV1, LMOD1, MSX1, EMX2, SPRY4, PFKFB2, ID3, DTNA, MAP7, ARL4A, ANGPTL2, CHST15, H2AC11, WWC1, CRYAB, FAS, CRB2, RAB34, RSPO3, DNAAF11, KCNF1, CD109, ASNS, ACOT7, NCDN, HMBOX1, LIMK2, PDE4D, SPSB1, FOXN4, TMCC3, MEIS2, P4HA2, PRKAG2, GABRB1, FOXD1, AEBP1, B3GALT4, TBX1, AMOTL2, SCARA3, TSPYL5, IL18R1, SFRP2, STC2, ZFPM2, GOT2, SLITRK5, ERBB4, WNT5A, FABP7, H4C11, SMAD9, PARP8, CA3, BMP7, RGMA, PLCD1, MCF2, SHROOM3, DDIT4L, NUPR1, KCNN2, ARRDC4, PBX3, CPS1, CP, TEK, KLHL29, LHX6, VEGFA, CAMK2B, EFEMP1, HGF, ICMT, CXCR4, PRRX1, COMMD2, BMPR1B, PRSS35, GLIPR2, SH3GL2, GFPT2, HOXB2, COL13A1, NEBL, NTRK2, BAG2, F2RL2, BNIP3, VIPR2, MICAL2, PPIA, RGS6, ZDHHC2, PPARG, ITM2C, COTL1, ADA2, CRB1, FABP5, GLUD2, DUSP18, HEY2, COL23A1, ADCY2, IL17D, ZFHX4, CDC42, FLRT3, NNMT, SYNPO2, NRN1, PNPLA4, EFNB2, PLAAT4, MYLK, DYRK3, ANGPTL4, DPYSL5, TOX, FBRSL1, TAFAZZIN, PMP2, PDK1, GFAP, LRAT, S100A10, FGFR3, RNF182, SV2A, ETV5, APLN, PLSCR4, RASL10A, CHST7, FADS2, RRAGD, KCNA2, RSPH1

Column: mmc9.xlsx-H3_3G34RV_vs_H3_3K27M-Table_S8_related_to_Figure_8_Integrated_analysis_of_H3_IDH1_wild-type_pHGG_DIPG
Caption: calculated by the log rank test (n = 150). See also Figure S8 and **Table S8**  Table S8. Integrated Analysis of H3/IDH1 Wild-Type pHGG/DIPG, Related to Figure 8
Genes (572): SOCS2, GRIK1, SHROOM3, EFNA1, RGS6, SYT13, PGM5, SSX2IP, CLEC2B, LIMK2, CTTNBP2, GRIP2, DACH1, CCNB3, MSX1, LIPG, NMNAT2, OLIG1, FGD4, PLSCR4, NCAM2, TMT1B, CA10, RIMS2, APOD, CDH18, RAB34, TNS3, PCSK6, SOX10, NPY, ITM2C, SALL1, ERBB3, RNF135, NUAK1, KCNAB1, SEL1L3, ARL4C, HAS2, LYPD1, SCN9A, PPP2R2B, CRYGD, COLEC12, EN2, TNFRSF10B, TRIP4, NETO2, MAOB, TFPI2, PPL, SOX3, TM4SF1, SH3GL3, ABTB3, APLP1, AQP4, PENK, ZCCHC24, AFAP1L2, CXCR4, CTSH, NPAS2, RERG, SLITRK5, MLH3, MEGF11, THRB, NTS, DGKG, RBMS1, SERPING1, AGT, ADM, BCHE, PARP8, DNAJC1, CSPG4, CSGALNACT1, RASGEF1A, DAB2, ACSL6, ST6GALNAC5, LTBP4, CDH10, BACE2, ALDH1L2, LMO1, EFEMP1, JAG1, ATCAY, FGF13, RIOX2, GFPT2, CCNA1, PLAG1, HRH1, TIMP3, BCL6, RGS17, EPB41L4B, ELN, CTHRC1, LRRTM4, RARRES1, IRX2, ST6GALNAC3, FAIM2, MATN2, NANOS1, ARRDC4, C1R, RNF182, LSAMP, DYNLRB2, INSM1, CAV1, TGIF2, PAX3, ANXA1, KLRC4, SCG2, SFRP2, KLRC1, TMTC2, VAT1L, CNTN3, ABLIM3, STC2, IGF2, RPL22L1, CASP2, GNAI1, TRERF1, SMOC1, SOCS3, KCNB1, AHR, SYT6, LHX2, DNAJA4, CDK6, EVI2A, SDC4, TRIP6, BAG3, RBP1, KCNQ2, CTNNA2, GLIS1, PTPRT, MAB21L2, RASL12, BHLHE41, BMP2, NET1, EIF5A, SUSD4, EFNB3, RAMP1, BAG2, DLX6, RHOJ, MYLK, GAL3ST1, CPT1A, CDCA7L, FGF14, RNF13, CD44, GABRB3, SH3GL2, TBX2, CADM2, FZD6, CLDN11, CD74, HOXD3, SERPINA3, COL6A2, RPL39L, KIT, HS3ST1, CDKN1A, PRSS35, GAD1, CHIC2, PAMR1, VGF, PKNOX2, ASTN2, TSHZ3, ARPP21, SCN4B, TIMP4, CABP7, TOX3, INPP4B, SNAP91, CARD10, PLXNA2, PTGDS, DNER, C1QTNF1, TOM1L1, FBXL16, STEAP1, MSRB3, OSR1, NR3C1, SCG3, GCNT2, DHRS2, GUCY1A1, CRB1, CADPS, NEFM, FGF2, KCNMA1, HS6ST2, IL1RAP, RGS9, KIF21A, STEAP3, TLE1, ANGPTL2, STMN2, CSRP1, WFDC1, COL8A2, NFKBIZ, KLHL32, PLAAT1, IGFBPL1, GYG2, CST3, C3, CPLX1, FGFBP2, C1S, SUSD5, GPC5, ITGA9, DCX, LPAR1, GRIK2, C1QL1, MYT1, LZTS1, UBE2QL1, LRAT, SET, REEP1, TSPAN11, ETS2, BMP7, CDK5R1, NKAIN4, LUZP2, ISG20, DAAM2, FAS, AJAP1, DPYD, PCDH9, VSNL1, DLX2, COL6A1, BCL11A, TXNIP, ST8SIA1, BEX2, PIPOX, JAZF1, ENC1, TFPI, TEAD2, SNAP25, CHST15, PPARG, PMP2, SPSB1, SNCA, AZGP1, P4HA2, NAP1L2, COL20A1, PERP, NFATC1, B3GNT7, PCOLCE2, PDE4A, MGST1, TMEFF2, ECM2, FOXG1, KLRC3, C1QTNF3, LRP1B, NAP1L5, CDH13, SMOC2, CDKN2A, MLF1, SNX10, ENPP2, XKR4, VRK2, ARL4D, EPHA4, ID1, SEZ6, WNT5A, RHOU, KIAA1671, RSPH1, MNX1, H2BC5, UST, KCNJ16, CCND1, LTF, TRAM1L1, CDH2, MGAT4A, HSPB8, SERPINA1, RNF128, GLIPR1, NRN1, LHFPL3, ZFHX4, BAALC, CCL2, EPB41L3, TUB, SPATA18, ELMOD1, CPNE6, SIRT2, AEBP1, S100A6, KCNS3, DNAJC6, SOX1, CNR1, SGIP1, GPC3, PRIMA1, ELFN2, FOXD1, HPCAL4, POU3F2, BHLHE22, BAMBI, CALCRL, NTRK3, TKTL1, PCDH17, EFS, SNCAIP, CNRIP1, NCAM1, PTPRM, ID3, LMNB1, H2AC6, SCIN, PCSK1, CHST6, AK3, MAP7, VPS13A, ZFPM2, CXCL5, PLSCR1, MMP16, RTN1, HERC5, COL9A3, GALR1, PCDH7, VAV3, CHGB, PEG3, P2RX7, NR0B1, TIPARP, LHX6, MMP28, NIPAL2, STRN3, NFASC, SYNPO2, CHCHD7, SCUBE2, KCNJ9, DOK5, THBS2, HOXB2, SERPINE2, CADM3, PWWP3B, BMP6, COL11A1, AMOTL2, SLIT1, SPARC, CMBL, PTPRE, DOCK7, PABPC5, CRYAB, EPHB4, NGEF, KCNN2, CPM, PFKFB2, SULF2, LRRC17, DGKE, ELL2, PDGFD, BEST3, LRRC34, LY6H, PLXDC2, ALCAM, ANXA4, IL17RB, VCAN, ROBO2, CSPG5, SCN1A, STARD4, STXBP5L, RASGRP1, ME1, ACSL1, PAX6, TMTC4, NT5E, TNFSF13B, NEBL, FRMD5, KLHDC8A, PLOD2, JPH3, XKR6, SCN2A, CP, TGFA, SERPINI1, ZDHHC2, ANGPT1, MBP, GPR19, UNC13B, PPP1R1A, DOCK10, IER5L, GLIS3, RGS2, COL1A2, SIX1, DNAJC12, S100B, GAS1, NNMT, PDLIM5, AGTPBP1, ITPKB, DOCK3, CMTM5, DDIT4L, FOXL2, BCAN, POU4F1, FUT9, SSPN, PBX3, ATOH8, MID2, THBS4, PHACTR3, FBXO2, MYO16, DNM3, ST6GAL1, NIPAL3, RTKN, GALNT13, BCAS1, ADSS1, GPR155, YAP1, UBE2E2, PCDH10, LPP, TSHZ2, IL6, CXCL14, SLITRK1, H4C11, FIGN, ENPP6, CXCL2, S100A10, PDLIM4, NPNT, GNAL, PCSK2, ENPP1, CDKN1C, NDRG1, KCND2, PLK2, ENPP4, NSUN7, LRFN5, LDLR, TRPC4, LINGO1, NEUROD1, EDIL3, CA3, OLIG2, RNF144A, LIN7A, EMP1, B3GAT2, CLCN4, RGS11, IL17RA, NTRK2, CHI3L2, PRRX1, IRX1, C2, TF, NCALD, RAB33A, HES5, NEDD4L, GDAP1L1, COL9A1, UGT8, HOMER3, LOXL3, SCARA3, SHC3, SPP1, MCF2, EYA2, ENPP5, PAPLN, MOG, UNC80, PRICKLE1, SGSM1, EEF1A2, NMNAT3, LRRC4C, EMX2, KHDRBS3, PDGFRA, PPP1R14C, CTNNB1, CH25H, BCAT1, NEUROD2

Column: mmc9.xlsx-H3_3G34RV_vs_H3_3K27M-Unnamed_1
Caption: calculated by the log rank test (n = 150). See also Figure S8 and **Table S8**  Table S8. Integrated Analysis of H3/IDH1 Wild-Type pHGG/DIPG, Related to Figure 8
Genes (569): CHST6, IL1RAP, EDIL3, PLOD2, PENK, TKTL1, CPNE6, TIMP3, GPC5, HAS2, ATOH8, PLAAT1, SGIP1, ZCCHC24, VCAN, EFEMP1, C1S, ERBB3, BHLHE22, PFKFB2, RERG, DPYD, AQP4, RPL22L1, AZGP1, RIMS2, MSRB3, SUSD5, POU4F1, CMBL, CPLX1, H2AC6, GRIP2, GPR155, RNF13, GLIPR1, LY6H, CXCL14, INPP4B, CDKN1C, FRMD5, TBX2, HPCAL4, VAT1L, NRN1, TOX3, GDAP1L1, CD74, OLIG2, PIPOX, GFPT2, LHX6, CH25H, IRX1, UBE2E2, XKR6, SERPINA1, SNCAIP, CSRP1, NNMT, ST8SIA1, PLK2, CMTM5, DOCK10, ANXA1, NEUROD2, AHR, REEP1, SH3GL3, TSHZ2, PPP2R2B, RTN1, NFKBIZ, PTPRE, LUZP2, CSPG5, HSPB8, EFS, JAZF1, SIX1, PLSCR1, COL20A1, NFASC, NIPAL2, SMOC2, NCAM1, ID3, SEL1L3, PDGFRA, PEG3, RGS6, PKNOX2, MGST1, COL9A3, TSPAN11, RARRES1, CHCHD7, EVI2A, NTRK2, RGS2, UBE2QL1, NR3C1, LRP1B, CHI3L2, CTNNB1, ITPKB, RAB34, IL17RA, PERP, TUB, RBMS1, FOXL2, NIPAL3, APOD, AJAP1, BCAT1, CAV1, DLX2, STEAP1, EEF1A2, IER5L, CTTNBP2, PLXNA2, PCDH17, ENC1, NEDD4L, KCNMA1, SSPN, SEZ6, LHX2, EPHB4, TFPI2, CA3, SHROOM3, NUAK1, KCNQ2, EYA2, AFAP1L2, GAD1, AGT, BCAN, CNRIP1, UST, FGFBP2, ENPP6, RNF128, MYLK, SOCS3, SFRP2, HS3ST1, TIPARP, KLHL32, SCARA3, CLDN11, CHST15, COL9A1, ZDHHC2, EMP1, NEUROD1, NCALD, GPR19, PDGFD, AEBP1, KLRC1, MGAT4A, TIMP4, RAMP1, PTPRT, SERPING1, PCSK6, UNC13B, LPP, GNAI1, FGF2, HS6ST2, CADM2, NT5E, ELFN2, EFNA1, CABP7, MYO16, DLX6, ANGPT1, PRICKLE1, ALCAM, FBXL16, JPH3, RGS9, SNCA, ACSL6, CXCL2, MAOB, GRIK2, RAB33A, TRPC4, MAP7, KIF21A, MSX1, PCOLCE2, DAAM2, RASGEF1A, P4HA2, SNX10, BAG2, ARRDC4, SPSB1, LHFPL3, ST6GALNAC3, SYT6, NGEF, PPP1R1A, ENPP2, UGT8, ARPP21, ALDH1L2, ARL4D, GLIS3, LIPG, GPC3, S100B, PCDH9, LZTS1, DOK5, CADPS, ELL2, MID2, CSGALNACT1, KCNB1, SOX3, SLIT1, IL6, NR0B1, GNAL, PRIMA1, CXCL5, LSAMP, PGM5, LIMK2, LMNB1, DNAJC12, SDC4, SIRT2, AMOTL2, COL6A1, GRIK1, NCAM2, SCG2, PMP2, HOMER3, STRN3, GAL3ST1, FAS, SOCS2, KIT, IL17RB, LRRTM4, SCN9A, ST6GAL1, PCDH7, DNM3, SULF2, ELN, TNFSF13B, LPAR1, NPNT, TMTC4, GUCY1A1, EPB41L3, MNX1, SET, CLCN4, CASP2, FGF14, CRYAB, C1QTNF1, EFNB3, SPATA18, MCF2, ENPP5, LIN7A, ITGA9, PWWP3B, HERC5, GABRB3, CXCR4, COL8A2, ATCAY, OSR1, CHGB, CA10, PDLIM5, H4C11, BEST3, TRIP4, VGF, PAX3, CLEC2B, PAX6, SNAP91, CDK6, STARD4, CST3, SGSM1, LINGO1, VRK2, CNTN3, YAP1, MEGF11, BAMBI, MAB21L2, CP, RNF135, SCIN, ZFPM2, RGS11, KCND2, DNAJC6, DGKE, ARL4C, KCNJ9, CCN3, PTPRM, COL6A2, GCNT2, PCDH10, CHIC2, DOCK3, CALCRL, ZFHX4, WNT5A, GALR1, PDE4A, BEX2, ACSL1, TOM1L1, PABPC5, KIAA1671, TGFA, DNAJA4, BMP7, P2RX7, NFATC1, NEBL, GLIS1, CRB1, ETS2, STXBP5L, COL1A2, WFDC1, CCNB3, BMP6, ABLIM3, KCNS3, SERPINI1, CTSH, PAPLN, LRRC34, PPL, CNR1, RHOU, CADM3, IRX2, MYT1, NSUN7, TNS3, S100A6, RBP1, SMOC1, RGS17, PAMR1, HES5, TLE1, ECM2, TRAM1L1, BMP2, DNER, LMO1, TRERF1, VAV3, HRH1, SCN1A, EPHA4, PLAG1, ROBO2, ISG20, CDH18, ELMOD1, NEFM, PPP1R14C, SCUBE2, TEAD2, FBXO2, BACE2, FIGN, NKAIN4, H2BC5, TMT1B, TMEFF2, CD44, SERPINA3, ADM, RASGRP1, NMNAT2, APLP1, EN2, OLIG1, C1R, NANOS1, IGF2, CARD10, PRSS35, FOXD1, FAIM2, LYPD1, FGF13, ABTB3, SPP1, GALNT13, IGFBPL1, LTF, COLEC12, CDK5R1, CPT1A, KHDRBS3, RTKN, TF, PBX3, ID1, SCN4B, BCHE, COL11A1, CTNNA2, CCNA1, HOXB2, HOXD3, NMNAT3, MOG, NPY, LRFN5, NAP1L5, CCND1, FOXG1, STMN2, KCNJ16, UNC80, DGKG, MATN2, NET1, CTHRC1, THBS2, KLRC4, C3, SCG3, LTBP4, SYT13, LRRC4C, TSHZ3, C1QL1, DAB2, SYNPO2, CPM, SPARC, PHACTR3, PTGDS, BHLHE41, RSPH1, ANGPTL2, PARP8, TGIF2, RNF144A, KLHDC8A, THBS4, C1QTNF3, RPL39L, ST6GALNAC5, SALL1, GYG2, DHRS2, SNAP25, POU3F2, SOX1, LDLR, KLRC3, TNFRSF10B, DOCK7, CCL2, FGD4, C2, FZD6, NDRG1, EPB41L4B, RNF182, TM4SF1, MLH3, PPARG, GAS1, BAG3, RIOX2, EMX2, SCN2A, BCAS1, EIF5A, NPAS2, DDIT4L, SUSD4, PCSK1, CDKN1A, SERPINE2, INSM1, SOX10, ASTN2, LOXL3, SH3GL2, TMTC2, MMP16, S100A10, NTRK3, DNAJC1, B3GNT7, CDCA7L, RHOJ, FUT9, STC2, SHC3, LRAT, B3GAT2, KCNAB1, NAP1L2, TFPI, BCL6, ANXA4, SLITRK5, MLF1, LRRC17, AGTPBP1, ME1, CSPG4, PLXDC2, CDH13, SLITRK1, PCSK2, CDKN2A, PLSCR4, CDH2, RASL12, VSNL1, NTS, ENPP4, ENPP1, BCL11A, STEAP3, AK3, ITM2C, KCNN2, PDLIM4, CDH10, DCX, SSX2IP, CRYGD, PRRX1, MBP, DYNLRB2, BAALC, NETO2, THRB, ADSS1, VPS13A, TRIP6, XKR4
